Paper: PMC11411994
Source: Rummagene, which extracts columns of genes from supplementary tables. Genes are given as human symbols even where the study used another organism, and not in the table's order.

Column: 12989_2024_600_MOESM1_ESM.xlsx-Sheet4-response_to_stimulus
Genes (138): SERPINH1 TF HYAL1 HSP90AA1 PDK4 DNAJB1 ABCA1 NFKB2 YOD1 HYAL2 SERP1 DGAT2 SERPINF2 HSP90AB1 HSPA1L CPT1A FOS CXCL8 HSPB1 JUND BAD FGB CXCL5 CPS1 TBXAS1 NOX1 UFL1 CD55 PLAAT3 SMPDL3B HIF1A PIGBOS1 BOK CYBA NFKBIA ITGB2 AKR1C1 DNAJB4 CHAC1 IFI35 NR1D1 CCND1 KLF4 ASS1 PRSS3 OAS1 GPR75 FN1 SPON2 RPS6KA5 C5 CD14 PER1 SLC12A2 BCL6 C4BPA RBM15 XBP1 DDIT3 CXCL1 NLRC5 MVK ANG APOD SREBF1 VAMP8 BDKRB2 LCN2 IL1R2 PTGS2 LTB4R HMGCL ROBO1 PARP16 ZC3H12A SRC ATF3 PRKCD CA5B CASP4 NR4A1 HSPB8 THBS1 KBTBD6 PTK2B HSPE1 LGALS9 TENT5A NFKBIZ HSPA1A CXCL3 CREB3L1 FGA CXCL2 BAG3 CFD SMARCD1 CCL2 ADGRE5 HSPD1 GSDMD HSPA4L LDLR DUSP10 NFE2L2 AKR1C3 GBP2 VIL1 ADM RPL39 GGT5 SERPINA1 HSPH1 STK39 SLPI ZFP36 DNAJB2 HSPA1B VAPB ROMO1 E2F1 AKR1C2 SH2B3 SBNO2 HSPA6 CXCR4 UCP2 ABCG1 FOXO1 ELF3 DNAJA1 PELI1 MIA3 SOX9 C3 TFPI HSPG2 TRADD

Column: 12989_2024_600_MOESM1_ESM.xlsx-Sheet4-developmental_process
Genes (48): CYP26B1 SIX4 NUPR1 BMP2 HOMER1 NOG ZBTB18 FOXD1 SHH CAV2 BTG2 EGR2 NR2F2 HLX GZF1 GREM1 ARG2 EGR1 ANKRD1 CRLF1 SDC4 FOXJ1 IGF2 CITED2 MAFF CAV1 FGF2 FOXC1 CFLAR ZNF689 FOXL2 VEGFA ATF3 PTCH1 WT1 SMAD7 MYOCD GATA3 BASP1 TBX1 RCAN1 MEF2D CCNT2 MYOM2 SHOX2 RARA RBM24 HEYL

Column: 12989_2024_600_MOESM1_ESM.xlsx-Sheet4-cellular_metabolic_process
Genes (416): GLRX ARG2 ASAH1 HSD17B4 OGG1 NUDT18 ENO2 ADM CYP4F11 PPARA SQOR ADPGK HACL2 SLC25A10 CYP3A5 MMUT PFKL UGDH NUDT17 ENTPD6 VCP ACLY KYAT3 AKR1A1 QPRT HDAC4 AACS MGST2 MMS19 DECR2 GSTM4 ELOVL2 UST B3GNT2 GLCE PLA2G15 PAPSS1 CIAO3 SHMT2 SUOX AKR1C1 ST3GAL1 MPC2 EXT2 HGD GIT1 SOX9 ATP5MC1 NDOR1 GALT FCSK AMDHD2 SUCLA2 ASRGL1 ECI1 PMVK LIAS B3GALT6 PLA2G4A FOXK1 WNT4 ANGPT1 PNKD NMNAT2 IDH1 SMUG1 PEX13 UGGT1 AGTR1 PAICS FAR1 MPST ACOT8 B4GAT1 HSCB GLB1 CBR1 NUDT15 B3GNT3 HYKK CROT BPGM HAGH PGM1 DHODH PDHB FAH ECHDC3 NT5C3A CRYL1 TTC39B PDK4 OAT GLUD1 ACAD8 HPGD SLC25A16 OGDH AKR1C2 NADSYN1 HSD17B8 NR1D1 TYSND1 NTHL1 SIRT1 IBA57 PMM1 NUDT2 AK7 HADH OGT PFAS GSTA1 HMGCR AMACR ACACA BRCA1 GTPBP1 AKT1 NAPRT COQ10B PECR MRI1 PPT2 MCEE SLC25A44 CYP4F12 COQ8B PPT1 TWIST1 TPST2 GMPPB TPST1 UCKL1 MTOR AMPD2 UXS1 NR1H3 ATP6V1A GNE AUH LYPLA1 LONP2 DGAT2 SREBF1 ACADSB UCK2 MVK SAMHD1 DTYMK XYLT2 NUBP2 BDH2 PDK3 SCD5 ECH1 NFE2L2 ISCA1 HIF1A MTHFS DLD GGT5 PCCB PKM GSTO1 ADCY5 TYMP AHCYL2 GMPS CES1 PDE8B ALDOC HMGCL ABCG1 APRT ACOX3 B3GNT7 CYP27C1 GOT1 GATM CRAT GGT1 CRYM DGKQ ACSM3 PAPSS2 GSTZ1 PRKAA1 CEACAM1 HK1 ATP5MF TECR GFPT1 MTHFD1L ST3GAL4 PGM3 FGFR4 SRR GLDC AK4 PANK4 GLUL GDA NCOR1 ABCC2 NME3 FASN RRM2 LDHD PTGR1 CTPS2 RDH10 ENTPD2 C3 MAT2A PPAT ETFA ZBTB7A SLC4A4 ACSF2 DLAT ACOX1 UGGT2 SLC7A11 CYP2S1 CAD EPHX1 MTR ACAT2 HMGCS1 CIAPIN1 SLC25A19 SLC1A1 NT5E SLC25A1 ACOT11 PRKAG1 PRPS2 BCAT2 ACOT7 MBTPS2 BCKDHA SLC35A3 GUK1 CPS1 ACAD10 UGP2 GPI ALDH6A1 SLC25A13 CPT1A HYAL1 MT-CO2 ACSF3 OSBPL7 CHST12 PCCA ETFDH ABCD1 APIP PFKM ACOX2 CTNS MIF PTGS2 FOXK2 BAD SLC45A3 GCAT LPGAT1 EGR1 MGLL PHYH NFU1 ACADVL GSR KYNU SLC25A17 EPHX2 CHPF NUDT14 LRRK2 SLC27A4 LYPLA2 OPLAH ADSS1 GCLM HADHA CASK PPCDC CHST15 FUT8 GPAT4 ATIC APOC1 ACSS2 MBD4 FA2H ETFB UAP1L1 NT5C GPX4 ACOT1 GCDH XBP1 ST3GAL2 ACADS PGD TDG CYP1B1 NAMPT GMDS ATP5F1A LPIN2 LPIN1 ABCD3 CNP PUDP TNFRSF1A APP TK1 NUBPL PC ADK GSTP1 PTGES2 LPIN3 IVD LDLR UCK1 ABCB7 TBXAS1 MFSD2A PDK2 NUDT8 POR HSD3B7 CYP4F3 AKR1B1 SHMT1 NFS1 PRXL2B NANS AHCY ACSS1 GMPR2 SLC35D2 NMRK1 NR5A2 DHTKD1 ABHD2 AIG1 HINT1 SLC25A12 MT-ATP6 SLC19A3 INSR ENOSF1 DGAT1 SCP2 MAPK3 ALKBH7 ACSL5 AMD1 GBA2 SUCLG2 GFPT2 LYRM4 STAT3 MRS2 IRS2 DCTPP1 BCKDK NDUFAB1 STAT5A ECHDC2 OSBPL9 GCLC TST GRHPR SLC27A2 SNAI1 PDE10A AMDHD1 WDTC1 PDE9A ATP5ME ENTPD5 INSIG1 ECI2 AKR1B10 SLC27A5 ETHE1 LDLRAP1 MCCC1 ASMTL AKR1C3 ARMC5 RRM1 ALDH1A1 G6PD ABCA2 DECR1 PEX2 MPI ALDH3A2 MLXIPL MTHFD1 CTH HSD17B12 PMM2 ADCY1 ACAD9 SULT1A1 PDE7B CLCN2

Column: 12989_2024_600_MOESM1_ESM.xlsx-Sheet4-metabolic_process
Genes (426): ATP1A1 EBP ETFB IDH1 RPL13A HSD17B7 PCCA CYP1B1 LRP1 RPL23A RPL27 FAM3A IRS2 TWIST1 DGAT2 RPL7A GPX4 SRD5A1 APP GLA ACADS GSTZ1 AIG1 OGT MAOA RPS7 PLA2G4A EIF4A1 SERPINA6 AMACR CACNA1H EIF3D PC RPS18 FUCA1 IP6K2 RPL31 IDH3G ABCA2 RBP4 RPL41 RPS12 COQ8A CROT ABHD16A MVK LPIN3 AMDHD1 IDH3A RPL15 SMPD2 RPS27 PEX13 ECI2 APOC1 THRA DGAT1 GALC RPL37A DGKQ AKR7A2 ATF4 RPS13 LDLRAP1 CTH HSD17B4 GGT5 CAD ACADVL AKR1B15 RPL35A ABCA5 HSD17B11 INSIG1 SIRT1 SCARB1 RPL26 GSTM4 PGD AKR1C1 PCSK9 CYP2S1 IDI1 DPM2 EEF2 ACAT2 RPS14 HAS2 BCKDK NAGA HMGCR GCH1 EIF5 PLCB3 RPL13 CYP51A1 RPL10 MTHFS CAT PDGFB EIF4A2 CYP3A5 HGD PLCG2 SLC1A1 RPS3A GGT1 EGR1 DTYMK MVD MGST2 METTL3 PECR SNX17 BCO1 PNKD RPL11 SHMT1 RPL36 APRT FDPS DHCR24 GK SREBF2 ACAD10 MCCC1 RPL32 ACOX2 PLAAT4 SUCLA2 FAH NPC1L1 PLCD4 RPS20 EIF3B FASN PRKAG1 MTR PAFAH1B3 AUH NR5A2 PPARA AKR1C2 SPP1 AADAC ACER3 RPS26 PRKCD MFSD2A SC5D RPL35 SORL1 SLC37A4 ACO2 PLD1 HMGCS1 RPL36A NUDT8 PCCB CRAT RPL37 PLCB1 FDFT1 SREBF1 PLA2G6 AKR1B10 SLC27A4 C3 ASRGL1 EPHX1 LYPLA2 ACSS2 PAFAH2 OSBPL9 GLUD1 DYRK2 ECH1 PPP1R3D ASL PNPLA4 RPL3 POR TYSND1 PTK2B PKM SLC25A10 ETFDH EPHX2 PLA2G12A PPT1 GBA2 IGF2 DECR1 CLCN2 PDK4 GPI EIF3K DDB1 G6PC3 ITPKA PLD2 NR1H3 APOL1 RPS9 RPL14 RPL21 DHX36 CPEB2 NCEH1 RPS15 RPL39 UCKL1 RPS11 AKR1A1 RPSA AKR1C3 SIRT7 ATF3 HACL2 DPH1 RPS29 BCKDHA PRKAA1 G6PD COQ8B SIRT3 CYP4F3 HSD17B8 WNT4 HSD3B7 PLPP1 CTNS EPM2AIP1 CBR1 ENOSF1 AKT1 NEU1 SLC27A5 PLAAT3 NAPEPLD MLXIPL RPS19 ABCG1 DECR2 MTOR MGST3 GK5 ZNF385A PHYH OSBPL7 LPIN2 HADHB RPL30 SQLE RPS10 DRG2 LRP5 TTC39B ACSS1 COQ10B TBXAS1 LIAS RPS8 PEX2 ACAD8 SMPDL3B FTSJ1 SERINC5 HAGH LY6E OSBPL5 PYCR2 RPS17 BCAT2 HEXB PDK2 GPCPD1 CYB5R3 ECHDC2 LIPE RDH13 TST PNPLA6 OAT PLCD3 XBP1 SLC25A1 PLCH1 SCD5 SLC25A44 PGM1 RPS27A KYAT3 SULT1A1 AGTR1 TKFC DDC PCBD2 SHMT2 APOE NT5E PPP1R3C NR4A2 ABHD2 KYNU CYP4F11 CEACAM1 ITGB2 EIF3E ABCD3 IVD ACOT8 NSDHL HMGCL SDHAF3 RPS15A INPP5E FGFR4 ARG2 COQ6 CYP4F12 CPT1A IAH1 ADM TMA7 RPS16 RPLP1 SLC27A2 ALDH2 PLBD2 EIF2B3 SGPP2 ADI1 GATM UNK IRS1 GOT1 DDHD2 PYCR3 AHCY GCDH RDH10 AMDHD2 RPL29 PRXL2B ABCD1 GLDC CPS1 CRYM PLA2G15 RPL34 ASS1 RPL27A HADH MGLL PPP1R3B SCP2 COQ5 MCEE PNPLA2 LONP2 HEXA SLC25A17 LGMN RPLP2 PDXP GLUL RPL18 LIPA PLCD1 NR1D1 HADHA WDTC1 RPS5 RPL22L1 GSTA1 RPS3 PLOD3 PIP4P1 LDHD PTGS2 FMC1 LIMA1 RPL17 DPH7 MRI1 ACOX1 HIF1A ACSF3 NDUFAB1 RPL9 ALDH6A1 RPL10A ATP7A FA2H RPL18A ACADSB LPIN1 DPH6 GSPT1 ASAH1 EIF2D SNAI1 RPLP0 ACSM3 BDH2 RPL23 CES1 PGP RPS25 HYKK PLCXD3 MPST RPL38 ETFA DHCR7 DEGS2 ACOX3 GCAT ARMC5 SIRT2 RPS21 ECI1 PMVK MBTPS2 LDLR

Column: 12989_2024_600_MOESM1_ESM.xlsx-Sheet4-cellular_metabolic_process_cellular_respiration
Genes (122): IDH2 COX8A COX7A2 ATP5MG MT-CYB SDHA LYRM7 PDHB COX5A ANTKMT MDH2 SUCLG1 NDUFS5 IDH1 COX6B1 NDUFS1 SHMT2 IFNLR1 SLC25A14 NDUFB7 MYBBP1A PNPT1 UQCRC2 MT-CO2 AK4 ATP5MF NDUFB3 IDH3B COQ9 MT-CO1 ETFDH MT-ND4 COX6A1 MT-ND4L CYC1 COX7B HIF1A NDUFA10 MT-ND2 CAT CHCHD10 AKT1 DHTKD1 SLC25A33 UQCR11 NDUFA1 BID SUCLA2 SLC25A23 UQCRH COQ10B SURF1 NDUFB6 IDH3G UQCRQ VCP UQCC2 NDUFA2 NDUFB4 CDK1 MT-ND1 COXFA4 PLEC MT-ATP6 SUCLG2 OXA1L COX4I1 NDUFB2 NDUFAB1 NDUFA12 ACO2 COX5B ATP5PO NDUFS7 SDHAF4 BLOC1S1 ATP5PD NDUFV1 SLC25A25 NDUFB5 NNT UQCR10 ATP7A CISD1 MT-CO3 NOP53 IDH3A NDUFA9 ATP5F1D MT-ND5 COA6 IDE NDUFS6 MDH1 NDUFA3 CHCHD2 SIRT3 TRAP1 NDUFB8 MT-ND3 ATP5F1A COX6C NDUFV2 OGDH NDUFS2 ETFRF1 MTFR1L NDUFS8 SDHB NIPSNAP2 NDUFB9 MT-ATP8 ABCD1 NDUFS4 NDUFB1 SLC25A22 MLXIPL ATP5ME POLG2 COX7C UQCC3 PRELID1

Column: 12989_2024_600_MOESM1_ESM.xlsx-Sheet4-cellular_process
Genes (69): RAD54L RFC5 CHTF18 RUVBL2 HELB RECQL4 CDC6 RECQL5 CHD4 DDX1 DDX3X DNAJB1 IGHMBP2 MCM2 DNA2 ERCC2 DNAJB6 PRKCE TOP2A HSPB1 BLM FANCM SHH CHD1 DHX36 TGFB2 MCM8 DSCC1 MCM9 DHX9 DNAJB2 CLU HSPA6 MCM5 HSPA1A ZNF16 CHORDC1 ERCC6L RFC3 RAD51 HSP90AA1 NKX3-1 PPID PDGFB DNAJC2 HSPA1L LBH HSPD1 PDGFA BRIP1 FBH1 MCM7 RFC2 PGF XRCC5 MCM6 PDGFC CHD6 FKBP4 DNAJB4 HSPA1B HSPH1 HSPE1 MCM4 ST13 IGF2 MCM3 FGF2 RUVBL1

Column: 12989_2024_600_MOESM1_ESM.xlsx-Sheet4-immune_system_process
Genes (73): RGCC CFH CXCL8 C4BPA HSPG2 CD55 ROMO1 CXCL1 GSDMD NOX1 TF RPS6KA5 C3 LTB4R SERPINF2 CYBA C5 PRSS3 NFKBIA SLPI FGB LGALS9 ELF3 BCL6 CCL2 AHR CD14 NR1D1 APOD NFE2L2 SMPDL3B HYAL2 ASS1 SERPINA1 NFKBIZ SPON2 PTPN6 IL1R2 TRADD MVK PER1 SBNO2 FN1 GGT5 ADGRE5 CXCL2 RPL39 BDKRB2 ITGB2 CXCL5 ADM CEACAM1 KLF4 CXCL3 CXCR4 LDLR ZC3H12A VAMP8 PSMB10 C1RL STK39 ZFP36 HYAL1 FGA PTGS2 LCN2 CASP4 ANG DUSP10 IFI35 CFD FOS PRKCD

Column: 12989_2024_600_MOESM1_ESM.xlsx-Sheet4-localization
Genes (197): SPX ATP6V0B SLC33A2 LCN2 ALKBH7 ATP1A1 SLC26A11 SLC27A4 SLC39A3 TRPM4 COX6A1 SREBF1 ACSL5 SLC27A5 UQCR10 COX7B SLC25A22 CACNG6 SIRT1 SLC43A1 ATP1B3 COX5B TPCN2 APOL1 AKR1C1 PLCG2 SLC37A1 SLC25A25 PTK2B C3 SLC38A2 KCNK5 ATP6AP1 SFXN4 MCOLN1 TPCN1 NOL3 PTPN6 SLC4A4 ANK3 UTRN LLGL2 MT-CO2 ORAI3 CACNA1D TESC ABCC3 COX5A SLC13A2 ATP5F1A TSPAN13 CES1 SURF1 MPC2 FIS1 ATP6V1F SLC16A5 CD63 WNK2 ABCG2 NDUFS7 TRPC6 CBARP CPT1A MICU2 SLC9A5 UQCRH PNPLA2 SLC46A1 MFSD2A SLC1A1 SERINC5 ATP5MF SLC7A2 NIPSNAP2 SLC20A2 MT-ND4 CDK5 HCN2 KCNE4 SLC51B PCSK9 CEACAM1 GSTO1 SLC25A10 TMEM37 UCP2 ATP5ME PHB2 KCNK3 SLC67A1 ANTKMT CTNS ABCB6 HFE ATP5MC1 BDKRB2 KCNK1 SLC25A5 ABCC6 IRS2 SCNN1A SLC25A44 SLC39A4 SLC19A1 FXYD2 SESTD1 DNM2 STK39 SLC12A2 G6PD NFKBIA ASIC1 SNTA1 SREBF2 SLC12A7 SFXN5 TMEM165 MT-ATP8 ABCB7 NHERF1 MT-ATP6 SLC25A11 MT-CYB SLC4A11 TRPA1 CEMIP GRIN2D HCN3 ABCC10 F2 ABCG1 TWIST1 GLRX THADA SLC4A7 TTC39B MT-CO1 PSEN2 SLC26A9 COX17 SLC17A5 PKD1 SLC38A10 KCNAB2 ATP1B1 ATP2A3 MT-CO3 ATP7A PMPCB COXFA4 ABCC5 SLC40A1 TCN2 CYC1 SCARA5 COX8A COX6B1 SLC6A6 STIM1 SLC16A3 RGS2 STEAP2 TRPC4AP KCNK6 CYBA SLC9A2 GEM AKAP9 SLCO2B1 VAMP2 SLC12A4 ANXA9 TRPM2 BIN1 RANGRF ITPR3 TMEM175 MTOR SLC37A4 SLC12A9 SLC23A1 SMDT1 PLA2G4A TCN1 KCNC4 SLC17A3 CACNA1H ZC3H12A ATP13A1 SLC23A2 SLC25A29 IKBKE PPARA CAMK2D SLC39A11 ORAI1

Column: 12989_2024_600_MOESM1_ESM.xlsx-Sheet4-cell_motility
Genes (9): CXCL8 CXCL1 CXCL2 VAV3 CCL2 CXCL5 ITGB2 CXCL3 DAPK2

Column: 12989_2024_600_MOESM1_ESM.xlsx-Sheet4-homeostatic_process
Genes (22): LRP5 NR1D1 SREBF2 PCSK9 LDLRAP1 TTC39B ABCA5 LDLR NR5A2 INSIG1 XBP1 FGFR4 ABCG1 LIMA1 SIRT1 HMGCR ACSM3 CES1 ABCA2 AKR1C1 EPHX2 DGAT2

Column: 12989_2024_600_MOESM2_ESM.xlsx-Sheet4-response_to_stimulus
Genes (138): KDM3A ID3 TGFB1 NPC1 KDM6B PTGES NOCT ALCAM AKIRIN2 BAIAP2 SMAD6 EIF2AK3 ETS1 ZC3H12A RBBP8 NFKBIA IL18 FLT1 PRKCA AREG PTPRU GSDMD DHH NFKB2 NR4A3 CXCL3 CAD BMPR2 GCH1 TRIB1 TNFAIP3 IRAK2 SPHK1 IL12A GATA6 PER1 CXCL2 PREX1 CD55 SEMA6C NEDD4 NOS3 LYST PTPN22 ECT2 HMGCS1 AQP1 FOSL1 ZMIZ1 GNAI1 ABL2 SLC12A2 FGF16 TLR4 HBEGF BMAL1 PIAS2 OSER1 STK39 CFLAR PTGER1 PRKCD RBM15 ATP2B1 CDKN1A E2F1 WNT3 NR4A1 PTGER4 NLRC5 USP8 SIRT1 SEMA3F ACP5 PTGIR PELI1 DNMT3B SLIT2 GTF2IRD1 JAK2 NRP1 IL24 KLF4 NR3C2 GRAMD1B GAB1 CXCL8 SRC ERRFI1 HIF1A IL1B TICAM1 FOXP1 ARG2 TBX1 TFPI PPP3CA NFE2L2 FOXO1 IL1A PLEKHG5 EZH2 ZNF703 ADM HEY1 VEGFA MEF2C FZD7 SEMA3D LRCH1 FOS ADNP2 PLCG2 WNT10B DUSP1 PDE8A NET1 PLXNA4 CEP192 STC1 NRP2 RARG ZFP36 GRAMD1A SEMA3A IL6 ERN1 NR1D1 FOSB JUND VEGFC NFKBIB STXBP1 PLPP1 DDX5 CXCL1 HDAC6 GATA2

Column: 12989_2024_600_MOESM2_ESM.xlsx-Sheet4-inflammatory_response
Genes (99): BCL6 ADM GSDMD FANCA SAMSN1 VEGFC DUSP1 TICAM1 CBLB ETS1 GATA6 MEF2C PIBF1 KLF4 OTUD4 SOCS6 KDM6B PER1 ZFP36 FLT1 SWAP70 FOXP1 LRRC32 CD55 PTGER4 IL12A MARCHF7 PDE2A SOCS3 SOCS5 NR1D2 ACP5 TANK FN1 SRC PLCG1 TNFAIP3 CASP12 CXCL2 NRARP IL18 HFE INHBA IL1A NFKBID EGR1 SPATA2 SOCS1 VRK2 NFKBIZ CXCL3 PTGER1 FOS TPST1 VEGFA PLK2 TYRO3 PREX1 CXCL1 ZC3H12A MMP9 ARG2 PTGIR ACVR1 TGFB1 LYST RPS6KA5 PELI1 APPL2 RELB HDAC9 BIRC3 SLC12A2 CXCL8 HIF1A NFKBIA IL1B PLCG2 ID2 EZH2 RHBDF2 SLIT2 HMOX1 TFPI JAK2 RICTOR CALCRL NR1D1 STK39 PIK3CD PTPN22 RUNX1 IRAK2 SUCNR1 PTGES ZYX IL6 PRKCD AKAP12

Column: 12989_2024_600_MOESM2_ESM.xlsx-Sheet4-blood_vessel_development
Genes (35): TGFB1 IL6 GATA2 SIRT1 SPHK1 HIF1A PRKCA VEGFC ADM ETS1 CXCL8 ATF4 ITGB8 GATA6 NFE2L2 VEGFA PIK3CD IL1B GAB1 ITGAX ANGPT2 HYAL1 RUNX1 AQP1 FLT1 XBP1 PLCG1 HMOX1 IL1A KLF4 NOS3 BTG1 EIF2AK3 ZC3H12A AGO2

Column: 12989_2024_600_MOESM2_ESM.xlsx-Sheet4-cell_population_proliferation
Genes (52): NR1D1 ADA EPHB2 MARCHF7 GLI2 CTPS1 ERRFI1 TICAM1 CD22 ZNF335 NCK2 NR4A3 BCL6 CFLAR LRRC32 BMI1 TGFA HIF1A HHEX SOS1 CDKN1A CLCF1 MEF2C VEGFC CBLB TNFAIP3 VEGFA IL1B KITLG NFATC2 DISC1 FOXG1 SLC39A10 CD55 IL18 PTPN22 NR4A1 TLR4 IL12A RC3H1 PNP PELI1 IL6 IL1A PRKCD ARG2 ASPM SOS2 RPS6KA1 TNFSF9 CARD11 TOX

Column: 12989_2024_600_MOESM2_ESM.xlsx-Sheet4-cell_motility
Genes (134): DOCK4 SRC CXCL3 EPHB2 ACTN4 NOS3 PTGER4 ITGAX HMOX1 CAMK1D NFE2L2 HYAL1 AGO2 ETS1 SDCBP SPAG9 FOXP1 HIF1A FERMT2 PLCG2 PREX1 ZNF703 CEMIP SLIT2 BMPR2 PDGFC CXCL2 VEGFA CD274 FGF2 CARMIL1 ZC3H12A STK39 ATP7A ZNF580 ANO6 SRGAP2C CXCL8 DMTN AKIRIN1 DNM1L PLPP3 RDX RELN NOTCH1 BCAS3 PODXL NEDD9 NRP1 ARF6 XBP1 CLDN1 TEK JAK2 IQGAP1 MTOR SYNE2 CARMIL2 NUMB KITLG GCNT2 SNAI1 SPHK1 PLVAP HDAC6 SEMA3A IL1B DOCK7 SEMA3F SEMA6C TGFB1 OXSR1 RHOJ HDAC4 LRP1 PTP4A1 SSH1 IL6 ATM FERMT3 SPRY2 KIF20B FN1 APC RAPGEF2 CDH5 HDAC9 PPP3CA ACVR1 TGFBR1 NRP2 PIK3C2A WNK1 FGF16 FLNA EPB41L5 NIPBL IL12A PTK2 AKT3 GAB1 RUFY3 ADAMTS1 PIK3CD NR4A3 SEMA3D HBEGF TMEM102 CLASP2 VEGFC MET RIPOR1 PLCG1 CXCL1 SWAP70 ACTG1 TCAF2 PLK2 DAB2IP SHTN1 GATA2 CCN1 SASH1 FLT1 INSR SIRT1 MMP9 RRAS2 ITGA2 PPM1F PRKCA TLR4 AKAP12 ITGB3

Column: 12989_2024_600_MOESM2_ESM.xlsx-Sheet4-metabolic_process
Genes (93): CDC6 VEGFC CDKN1A DDR1 PTPN22 ERRFI1 IL1B TNFSF15 IL18 CBLB TAB1 FERMT2 PKD1 AREG SWAP70 EGR1 TNFRSF10A MADD HBEGF TRAF4 SASH1 VAV2 MAP2K7 DKK1 PIBF1 TIPE3 TNFAIP3 PKD2 ACVR1 MAP3K10 ADRB2 KITLG RICTOR EZH2 SAMSN1 DLG4 ZFP91 EPHA2 DUSP1 PPTC7 ECT2 PTPRJ NEDD9 SOCS1 BMPR1A SRC CCDC88A TGFA PLCG2 IL24 JAK2 CAMKK1 DUSP12 PPP1R15A PRKCD ZFYVE28 ZC3H12A PPP1R15B NCK2 RELN SIRT1 FGF2 TAB2 TLR4 IL12A FLT1 CENPE MAPRE3 MET NRG1 AKAP13 LRP8 CDK5R1 SOCS5 TELO2 DVL2 MMD SPRY2 TGFB1 SOCS3 IL6 VEGFA IL11 ERN1 DGKQ CCN1 CEMIP RAPGEF2 PPP3CA DDX3X SNX9 CLSPN STK3

Column: 12989_2024_600_MOESM2_ESM.xlsx-Sheet4-locomotion
Genes (77): SEMA6C ZNF703 SEMA3F PLPP3 SNAI1 AGO2 PREX1 RIPOR1 FERMT2 SIRT1 IL1B SDCBP HDAC6 NUMB SSH1 FOXP1 NOS3 GCNT2 DMTN FERMT3 CARMIL2 HIF1A SRC STK39 ACVR1 SWAP70 PPP3CA SPRY2 BCAS3 LRP1 SPHK1 PIK3CD TLR4 MMP9 SPAG9 CXCL8 ACTG1 ADAMTS1 FLT1 ITGAX CEMIP XBP1 ARF6 PLK2 ZC3H12A NRP2 HDAC9 NR4A3 ETS1 PRKCA GAB1 FN1 SUCNR1 DOCK4 SLIT2 KITLG DOCK7 NFE2L2 PLCG1 CCN1 HMOX1 GATA2 TGFB1 IL12A IL6 AKIRIN1 CAMK1D NEDD9 HYAL1 FGF16 HBEGF CLDN1 VEGFC VEGFA RELN PLCG2 JAK2

Column: 12989_2024_600_MOESM2_ESM.xlsx-Sheet4-developmental_process
Genes (200): TTC8 ADRB2 FN1 SPART SMURF1 ARC PLXNA2 EPHA2 DLX2 ACVR1 MDGA1 FLNB SEMA3C NRP2 STC1 DVL1 SIPA1L1 MFSD2A INHBA SOS1 NYAP1 ANGPT2 ARHGAP4 AP1AR TNFAIP3 RPS6KA1 SEMA3D NEDD4 ENAH NFATC4 MEF2C RARG GDI1 TRIOBP DLG4 DCLK2 DNM1L DHX36 PHACTR4 SPRY4 PEAK1 LHX2 BMPR1A GBP1 FERMT2 ZDHHC17 ANK3 MAP2K1 PLXNA4 CUX1 RILPL1 TGFA FHL2 PREX1 BDNF DISC1 UBE3A MICALL2 SPRY2 SEMA6C ATP2B1 AREG SLIT2 NGEF PLXNA1 IL1RAPL1 SPG11 RIMS1 SRC DIP2A HDAC6 NBEAL2 ADAMTS1 MAP2 UST ZNF335 MYO9A VSIG1 SLC23A2 USP9X DOCK10 SBNO2 TYRO3 NEK3 CXCL8 NR4A2 HIF1A LZTS3 BMPR2 NRG1 SOX17 LRP1 OBSL1 TIAM2 VCL KITLG FZD7 PPP3CB RAPH1 PARD3 FLOT1 LAMB3 LLGL1 BCL11A CORO1C TANC2 NUMB TGFBR1 TGFB1 GATA2 NIN NOTCH1 SHANK3 SGK1 ACTN4 PPP3CA NUMBL NEDD9 SYT1 FERMT3 PTPRM CDK5R1 MAP1B RELN RDH10 DVL2 ATF4 CUL3 RAC3 VEGFC NEDD4L TBX1 ITGB3 ZMIZ1 IL6 TPRN YAP1 RPS6KA5 RUFY3 DIP2B BAIAP2 TGFB2 SEMA3F SEMA3A DOCK7 CCN1 DDR1 JAG1 EPHB2 TESK1 EXT1 RB1 WWTR1 ANO6 OSR2 CTNNB1 CFLAR NRP1 PLXND1 FOXD1 LAMA5 PARP6 WNT3 SPAG9 ACTB VEGFA NTNG2 DTNBP1 EPB41L5 PICALM SEMA4F DMTN CHN1 ALCAM SIN3A KIF20B WNT10B FEZ2 NRCAM WASF1 HECW2 EPHA5 WHRN PDLIM7 HEY1 CUL7 JUND STXBP1 MEF2A GLI2 BMERB1 CD44 GBX2 TNC BRSK1 GSK3B ZSWIM6 TGFBR3 OGDH FOXG1

Column: 12989_2024_600_MOESM2_ESM.xlsx-Sheet4-cellular_process
Genes (122): NCK2 PRKCA PRKCD PTPRR MDGA1 UACA SASH1 JAK2 GPRC5A PPARA PTPRJ ARG2 MAGI1 ZNF703 FSTL3 HIP1R SOCS5 SPHK1 PELI1 NFKB2 RNF126 TLR4 VEGFA IL1A DDX3X IL18 NFAT5 IL12A IKBKE CBLB SOCS6 SOCS1 SNX5 XBP1 BIRC3 RDX PTPN22 IL6 NFKBIA CHMP6 CEACAM1 GAB1 RUNX1 CD9 DUSP3 MARCHF7 AREG JAK1 GCNT2 SWAP70 IQGAP1 RHBDF2 BIRC2 PTPN23 RELB UBASH3B KIF16B ERRFI1 MYO10 SPRY2 TNFRSF10A TNFSF15 JAG1 LRRC32 HBEGF ZC3H12A NR3C2 HSPH1 PTK2 CHUK FERMT3 RNF115 BCAR3 SOS1 ZFP91 PLCG1 PTPRU SRC IL1B PIK3C2A BCL6 TNFSF9 PIK3CA PNP ZMIZ1 CD55 KLF4 GLI2 TERF2IP TRAF4 TGFB1 BRAF DAB2IP ETS1 PTPN11 HFE ZFYVE28 PLPP3 MVB12B NFKBID CNKSR3 EP300 DUSP1 PLAUR NRARP SHC3 PPM1B DMTN TGFA RPS6KA6 RPS6KA5 DGKD CITED2 ZGPAT PTP4A3 SPRY4 MMP9 NFKBIZ NR4A3 ATF3 VPS25 CCDC88A

Column: 12989_2024_600_MOESM4_ESM.docx-2-geneID
Genes (107): TGFBR3 MAF PANK4 SCAND3 SNAPC1 CCDC184 CENPE ZMAT4 PKD1 CYP1A1 KRT80 OTUD3 SPRED3 STRIP1 ANPEP PARS2 LRIF1 TP63 NFKBIZ ASPM DHRS2 HSPB8 GADD45G HSPA6 KLHL29 PGF CEP72 MMP10 VCAN ZNF548 GNAZ GPNMB PSD4 ACHE ZNF551 ZSWIM3 RAI1 SBK1 DDX3X CD58 PIWIL2 CXCL8 NOG ZNF585A DLX4 ZNF607 PTGS2 TNFSF15 CPAP DOK7 ALOXE3 ZC3H10 CA5B CFAP251 HSPA1L ZHX2 ARL14 FHOD1 ABCG1 THRAP3 TSPYL4 GJB3 CCL2 USP2 PPP1R3C RPS6KA5 CXCL2 SYNE2 GLI2 CGNL1 ID4 HSPA1A XRCC2 EGR2 NR4A2 SLC25A29 CCDC121 SLC6A6 GLUL ZNF365 TXNRD3 ZC3H12A CCDC126 NFAT5 CEMIP WDR5B ZNF350 GBP2 NFKBIA HSPA1B SLC38A2 ZNF280A BTG2 ZNF112 ZNF416 EOMES PEX12 OXTR EVA1C CXCL1 RELT RAB39B SACK1A OBSCN ANKRD1 SLC19A3 ZBED8

Column: 12989_2024_600_MOESM4_ESM.docx-3-geneID
Genes (109): SOX21 USF3 CYP1A1 ANKRD37 EGR3 RAB40B RPS6KA5 USP2 ANKRD1 ASPM ID4 RELL1 HSPA1B GDF6 PRRG4 GATA3 EHF PLA2G4A TGFBR3 ABCG1 SERINC5 SYBU CXCL1 CEMIP PGF KRT20 SLC6A6 SLC25A29 MAF ACHE CCL2 SERTAD4 EGR2 TRIM31 PEX12 FCGBP FGFBP1 OXTR RBM12B CXCL8 SP6 ZNF548 CENPE TNFSF15 NCF2 KLHDC7A BCL6 RNASE4 KRT80 ST8SIA4 MUC5AC USP43 TUFT1 ATG2A TOX3 CARD6 TRPC6 AXIN2 SLC7A2 TNFSF9 NOG ZNF134 ZNF350 HSPB8 KCNE4 SERPINE1 MARCHF4 HSPA6 EVA1C CA5B ZNF112 RAI1 AMOTL2 CXCL2 ZHX2 UNC5D NFKBIA HSPA1L NR4A2 ALOXE3 PSD4 SDK2 MUC5B PKD1 DLX4 HS6ST1 PTGS2 FOXJ1 TSPYL4 ZBED8 CHST12 PIWIL2 HSPA1A CCDC121 NKD1 PANK4 ZNF365 ZNF551 DDX3X PPP1R3C PDGFB RNF225 RAB39B ZNF280A ARL14 NFAT5 TAGLN CCN2 CPAP

Column: 12989_2024_600_MOESM4_ESM.docx-4-geneID
Genes (107): ZNF134 ZNF773 PDGFB ZNF112 ACSL5 MUC5B GSTA1 IGFL1 TENT5C CP USP2 ZSWIM3 GJB1 ABCG1 EPS8L3 ZNF766 RBP1 MUC5AC LGALS4 ZFP36 PKD1 GDF6 GADD45G HSPA1L ERBB3 PNRC1 RASD1 CREB3L1 WNT4 BBS12 ZNF548 PEX12 NR4A2 CXCL2 ZNF529 CXCL1 ZNF229 FOXA3 ZNF549 SPOCK1 NPTX1 PARS2 TM4SF5 SERTAD4 ADCY5 ST6GALNAC1 PTGS2 FOS ZNF550 NOX1 CEACAM6 ACHE CEACAM5 CST1 FCGBP PANK4 ID4 ALOXE3 TSPYL4 CXCL3 RAB39B R3HDML SPARC HSPA6 ZNF350 CCDC121 GLUL SERPINE1 SNAI1 TRIM31 ZBED8 VIL1 CXCL8 TAGLN ZNF365 ZNF607 KRT20 COL22A1 NEXN PIWIL2 NIPAL4 HOXA1 SLC13A2 BCL6 MAF ADAM19 ZNF14 TFF1 CEACAM1 NCF2 CORO2A TOX3 ZC3H12A DUSP10 ZNF614 OXTR TM4SF20 NOG GSPT2 SOX21 MOB3B TJP3 MARCHF4 ZNF551 KRT80 CEMIP BPIFB1

Column: 12989_2024_600_MOESM4_ESM.docx-5-geneID
Genes (114): KLF4 BIRC3 LENG8 KITLG CDCA7 ZNF777 NR4A2 GIMAP6 ZNF619 TIPE3 ZC3H12A PARS2 NAV3 ANGPT2 GPR3 HS3ST1 MIDEAS SPRY4 ZNF449 TRAPPC2 PUS10 PPP1R15A HARBI1 PGM2L1 IPMK CXCL1 ZNF678 FOSB SESN1 OSBPL7 WDR5B PLPP6 HOXA11 GCOM1 KDM7A RASSF8 FAM110D CXCL8 DHRS9 STC1 AJUBA TMEM236 MT1X MAFA GEM GIMAP1 RELN SLX4IP OGT ZNF512 SLC4A7 TMEM217 SP6 CCDC9B CCRL2 ZNF33B APLN NFKBIA FILIP1L FST ATF3 CCDC68 NFKBIZ HOXA1 SLC30A1 GRAMD1B NEDD9 INKA2 ASPHD2 CXCL3 ZNF675 AREG IER3 DUSP8 LENG9 MEIS1 NCOR2 ATOH8 ZNF772 C1orf74 SLC22A5 THNSL1 FGF16 ZNF114 ZNF280B ZNF587B PNRC1 IL6 CEMIP NEU3 DGKD HDAC9 TIGD6 ZNF780A ZNF260 NR4A3 ERRFI1 BAZ2B SYNPO FAM43A ZC3H10 EGR1 FOS SH2D3C FAM50B HMOX1 FANCF NR4A1 TBC1D2B IL11 PDGFB TNFRSF10D SERPINB2 RELB

Column: 12989_2024_600_MOESM4_ESM.docx-6-geneID
Genes (113): CXCL3 PTCH1 FST DUSP8 ZNF449 PARS2 CAVIN2 NCOR2 TAMALIN CCDC9B DEXI IER3 SLC22A5 DHRS9 NEDD9 HS3ST1 FAM43A IL11 HOXA11 FOS KLF4 AJUBA MAFA FANCF ZNF512 ZNF114 ZNF561 GPR3 HIC1 IPMK PLPP6 ZNF488 HARBI1 BIRC3 MEIS1 NR4A2 HBEGF NFKBIA TNFRSF10D CXCL8 KBTBD7 ZNF319 PEX12 WDR5B MIDEAS TMEM140 CXCL1 CCDC68 AREG TMEM217 SYNPO SPRY4 SERPINB2 ZNF234 FAM50B ASPHD2 KITLG ZNF780A ZNF619 FAM78A ADAMTS1 C1orf74 RELN PPP1R15A FGF16 FOSB IL1A CDCA7 FAM110D TIPE3 NMNAT1 TMEM236 NAV3 ZNF587B GRAMD1B RSRP1 SLC4A7 ERRFI1 LIMD1 IL24 ZNF777 PNRC1 SETD1B NR4A3 RELB GIMAP6 ZNF260 NFATC2 NFKBIZ TNFAIP3 AJM1 PDGFB NR4A1 NEU3 TMCC3 NUAK2 ZNF133 CCRL2 TBC1D2B APLN GEM OSBPL7 IL6 TIAM2 SP6 ZC3H12A LENG8 FILIP1L ATF3 SH2D3C EGR1 HDAC9 JRKL

Column: 12989_2024_600_MOESM4_ESM.docx-7-geneID
Genes (112): CXCL8 KBTBD6 FAM43A ARL4C SETD1B RBM12B OSBPL7 TIPE3 HS3ST1 HOXA11 ZC3H12A GIMAP6 TMEM204 PDGFB FOS TMEM177 TMEM217 IPMK SYNPO PLPP6 CCDC68 EGR1 MTERF1 NR4A1 DUSP8 ZNF107 MIDEAS GRAMD1B IL6 KLF4 HBEGF ARC FANCF ZNF619 CXCL1 ATF3 ID2 ZBTB26 AREG NAV3 GEM SERPINB2 INAFM2 ERRFI1 PIGM SPRY4 ZNF234 MAP3K1 ZNF329 FAM110D TMCC3 TNFAIP3 TNFRSF10D TMEM140 ASPHD2 SESN1 MAFA KITLG DGKD NFKBIA IL11 APLN ZC3H10 INKA2 FOSB NR4A3 HIC1 NFKBIZ KDM7A ZNF449 NEU3 ZNF678 SLC22A5 IL1A NUAK2 ZNF114 HARBI1 PPP1R15A PARS2 GPR39 CCDC9B FAM50B AJUBA DLX2 CXCL3 CCDC71 RTL10 PNRC1 RELN KBTBD7 LENG8 EPM2AIP1 FGF16 HOXA10 ZNF780A IER3 TAMALIN NR4A2 CXCL2 IL1B STC1 ANGPT2 FST WDR5B IL24 ANKRD33B JRK C1orf74 JRKL HDAC9 BIRC3 ZNF273
